Paper: PMC8678486
Gene lists read by software from the paper's tables and supplementary files (Rummagene). Names were converted to human gene symbols, whatever the organism studied; row order is not kept.

Column: Table1.xlsx-Table_S7-Table_S7_Univariate_Cox_regression_for_DEGs_of_TME_clusters_p_0_01
Caption: Click here for additional data file
Genes (317): ZFHX2, NCR1, TSPAN15, DGKE, PSMC4, ZC3HAV1L, ITGAV, E2F2, FNIP1, PACSIN1, PLA2R1, ETF1, SMO, AQP3, FOXL1, P4HA2, RPL31, THAP9, KCP, MPV17, FGFRL1, IL1RAP, DAPK1, TMEM45A, SNAI1, RIN3, FBXO17, CDKN2A, KLRC2, C5orf34, ZNF329, ZNF621, SRA1, ABLIM1, ZSCAN16, MYCL, CLMB, KCNJ10, CHD6, VRK1, BBOX1, LDLR, YBX3, CXCL13, PDLIM7, KAT2B, MAN1C1, RAB39B, HARS1, SKI, PDLIM4, ACTG1, GPLD1, SPAG8, SVIP, NOP53, HMGXB3, FAM221A, MCC, UBD, LRRC75B, NME2, RMDN2, NR1D2, HENMT1, LAG3, PSENEN, CCT6B, GABBR2, ZNF697, AGAP2, STMN1, DSN1, UBP1, RASGRP1, DCBLD1, PIMREG, PTCHD1, FOXN4, HMGA2, PTHLH, FIS1, HID1, LRRC8A, LRR1, E2F1, FAM222A, FOXD1, SAXO6, C11orf24, PLA2G2D, CXCL9, RAB11FIP4, NRBP2, RSRC1, TAP1, SOWAHA, HBEGF, ITGAE, CFAP91, PEAR1, GALNS, XRCC3, NAB2, ETFDH, TNFRSF10D, ZNF92, RGS13, RPL3, PIK3R3, SHC1, NDST1, BBS2, SEC14L2, YPEL1, LPCAT2, CHRNA1, TBC1D9, SLAIN1, CLDN10, SLC6A4, CD109, FSD1, MT1X, LYPD6, LRP1, NXN, USP48, GALNT14, NTAN1, IDO1, RPL23, ACVR1, TUBB6, ZNF501, AUNIP, HSF5, ADAM20, KRT6A, ZNF287, SLC25A35, PASK, PCDH11X, BHLHE40, CXCL10, IAH1, KLHDC9, FHL3, ALDH5A1, INPP4A, EXT1, SLAMF7, AHNAK2, HGD, SLC25A53, MATN3, ZBTB8B, GBP4, RSKR, BEX2, METTL13, SLC37A1, LRRC37A, EVC2, SDC2, CLCF1, GRIN3A, ANXA9, RPS19, TAC3, GBE1, WDR91, ZNF474, GJB2, LURAP1, LRRIQ4, CAPNS2, VEZF1, MCEMP1, PLAAT4, DSG3, CHST3, SPAG1, TPT1, KIR2DL4, SLC3A1, FOXC2, HSPA4L, RPL19, NBPF1, SLC47A2, RPL4, POU5F1B, RINL, DHRS3, FOSL1, PARM1, MSL2, CGN, C5orf22, BAG3, E2F8, CD8A, TENM2, RPL13A, RPS11, LCT, UGT1A10, RABGAP1L, SKP2, GBP1, GBP5, SFTPA2, RNF217, CELSR1, B3GNT4, GRB10, PABIR3, EVC, CCDC8, PLK3, SARM1, KLF7, TMPRSS3, SERPINH1, CEP128, ZNF619, NFATC2IP, THUMPD1, SMOX, PHPT1, ARSL, CCDC13, GALNT18, LRRC32, IFNG, ADM, FKBP1B, TGFBI, PCDHGA12, ETV7, PHLDA2, SGO1, ITGB3, SLC5A12, NDST4, CLRN3, KRT8, PALM3, APOBEC3F, EID2, GDE1, KLRC3, SEPTIN3, DELE1, SULF2, MIS18A, ZNF704, BNC1, NRARP, TLE2, MT1G, TCF19, VSIG1, HEATR9, CENPL, MT1E, FAM221B, GAS2L3, BRWD1, ZNF383, NABP2, CIMIP2B, IKZF3, MOSMO, JAKMIP1, DNAH17, FSCN1, APOL4, LYRM1, SLC13A5, RAP2B, ANXA2, ZFP92, PIGM, TMPRSS4, AGPAT4, EPB41, APOL6, BNIP3, LPAR1, NDUFB2, RTP4, ASF1B, TLR2, DSC3, CPNE8, UCP2, METAP1D, MAP1LC3B, ACSM2A, RPS6KA5, FAM53C, SYDE1, ANKRD37, UGT1A9, RAMAC, POLQ, ITGA5, GLI3, LAMP3, TGFB1, NPTXR, PDIK1L, BZW1, ZNF322, TMEM97
